Paper: PMC4002227
Gene lists read by software from the paper's tables and supplementary files (Rummagene). Names were converted to human gene symbols, whatever the organism studied; row order is not kept.

Column: PHY2-2-e00238.pdf-5-Gene
Genes (5): SLC36A1 SLC38A2 SLC7A5 GAPDH SLC7A1
